Paper: PMC6271037
Gene lists read by software from the paper's tables and supplementary files (Rummagene). Names were converted to human gene symbols, whatever the organism studied; row order is not kept.

Column: molecules-19-06047.nxml--Gene_Symbol
Caption: over 10-fold up-regulated. Eleven genes were down-regulated over 10-fold and 42 genes over 6-fold. **Table 2**  Representative genes of NCI-H460 were influenced by bufalinEGR1EGR2EGR3EGR4EGR5EGR6BTGCASP9CRY2AENGADD45BTHAP1FLJ43315CCPG1MDC1CCAR1SMC3DDIT4CDCA7LDCLRE1CUIMC1DCLRE1ACCND2C5orf33GPR65PRICKLE1ORC5LAHNAK2ICT1KRT19OCLNMIR1977
Genes (27): AEN AHNAK2 CASP9 CCAR1 CCND2 CCPG1 CDCA7L CRY2 DCLRE1A DCLRE1C DDIT4 EGR1 EGR2 EGR3 EGR4 GADD45B GPR65 KRT19 MDC1 MRPL58 NADK2 OCLN ORC5 PRICKLE1 SMC3 THAP1 UIMC1
